Paper: PMC13811032
Gene lists read by software from the paper's tables and supplementary files (Rummagene). Names were converted to human gene symbols, whatever the organism studied; row order is not kept.

Column: 10020_2026_1633_MOESM3_ESM.xlsx-Table_S4-Supplementary_Table_S4_GTEx-derived_tissue-specific_expression_signature_matrix_used_for_CIBERSORT_deconvolution_of_uEV_RNA_profiles
Genes (422): TNNT2 NEFM CTXN1 PROC SLC5A10 MAG DNASE1L3 PPP1R1B P2RX5 VWA7 SLC26A7 MS4A7 C1QC FBXL16 C2CD4B IL36A STAB2 DHCR24 TNFRSF13B CYP4A11 SERPINF2 C8G CLDN18 FLNC MUC1 GKN1 UGT2B28 LRG1 SH3GL2 WNT3A AHSG ALDOC KLHL41 MPEG1 GPD1 PADI1 CPA1 PGA5 CASQ1 PHYHIP ADH1C SCN5A ASB4 ATP4A SHROOM1 SERPINC1 FABP1 VTN CACNG6 ZACN GALR1 KBTBD12 CXCL13 PIM2 STX1B ALPK3 MZB1 APOC2 SLC22A31 TFF1 GALNT14 LIPG UPK1B MNX1 CKM MAPT TFR2 CD52 TBX19 TMC2 APLNR SNAP25 ITLN1 CHD5 SIX3 GNG7 MST1 HAPLN2 GNB3 CYP21A2 MYL3 CXCL6 PITPNM3 SLC4A4 JPH1 CBLN3 PRSS3 RIMBP2 FRMPD3 A1BG FBP2 NR5A2 KLRF1 OBSCN AGRP TSHR CCL11 PKIA STAR TBX4 COL4A6 PARP15 MYO18B SLAMF6 CARD11 RIMS2 GRK1 CA9 STMN2 ERMN CFB LILRB1 TBL1Y PGA4 EYA1 NNAT TMC8 CD19 TMEM179 CHN1 DUSP9 MYOT C4BPB IGFBP1 GPAM PRKCQ NAPSA TNFRSF13C USP13 LAMP3 SFTPA2 SNX31 MAP1A TRIM54 PCSK1 CLIC6 EBI3 FEZ1 EYA4 HMX2 RTBDN ZNF114 HAVCR1 CYP11A1 KCNK2 DHRS2 SYN2 PXDNL MUC12 RAPSN TNNI1 PNMA2 F12 GSTA2 MYBPC1 PPP2R2C GABRD CGA PACSIN1 FOXI1 FNDC9 DGKK C8A RPL3L NXPE1 DUOX2 SLC1A2 CD163L1 AIM2 CA1 PSG2 PPY INMT CPLX2 AMY1A SCGB3A2 KCNC3 FNDC1 ATP6V0A4 CHST6 SLC13A3 GHSR PGC NKX2-1 CD5L FBXW12 GCK TPPP ITIH2 CACNA1S PAX8 SERPINI2 IPCEF1 RAB6B STAP1 EMX1 CCL24 GAL3ST2 VGLL2 CYP27B1 ACTN3 SCN1B RYR2 KCNK3 UGT1A6 GBP6 APOB APOA2 CRP RBP4 AMY1B CCDC141 PKHD1L1 MAT1A ACTA1 CA11 DCSTAMP CHRNG CAMKV NEBL FBP1 CLPSL2 KIF5A SLC26A4 MAP4K1 PNLIPRP2 FCRL3 MYLK2 SLC1A3 TNNT3 CSN1S1 UPK1A CYP2E1 SLC34A1 SBK2 ZNF804B IDO1 TRIM55 SFTPC CEACAM5 BCAN GJB7 KLRK1 ROS1 LMOD3 CCKAR MYZAP HOXC10 GJB1 GPR19 BAALC CHST4 SMTNL2 MIOX SLC13A5 ANKRD1 NEB CLDN9 SLC26A3 RNF186 CMYA5 PVALB CD27 UGT2A1 RGCC COL23A1 APCS KCNJ5 MCCD1 TMEM52B C9orf152 CDKN2A CTRB2 KIRREL2 ITIH4 GLYCTK CLCNKB ANKRD2 GAL VIP ART1 SACK1D CD79B TRPV5 GPR61 CPS1 IGSF1 ACTC1 CDH16 TRPC3 PTGS1 PDZK1 GJD2 XIRP2 GATM PDZK1IP1 SP140 KLHL4 FGG TFF2 SYNDIG1L ALPP MYBPC2 HRG PPP2R5A DAND5 HNF1B BLK CLNK ITIH3 PCSK2 SLC38A5 PDLIM3 ANG ATP6V1B1 TUBB2B TMEM233 ANK1 HPN PRTG LOC102724197 F2RL3 SAA4 EXOC3L1 APOA1 SPRR2A CPB1 CAPN9 CAPN14 SIT1 ASGR1 ZBED2 SLN UPK3A KCNJ1 OLIG1 PAQR6 ADH1A NPY1R CELA1 HTR3C RD3L COL11A2 KCNN2 SCG5 PLA2G1B ATP4B CA7 POU1F1 CYS1 NT5C1B CRYGN MOBP UNC79 SLC17A3 MUC4 LEP ASB2 EOMES CP SDS SLC47A1 ATP6V0D2 EGFL6 CALY PNMA6A PCSK1N AGXT CR2 VSNL1 CERKL VSIG2 UPK2 SBK3 PLEKHH1 ABLIM2 KIF5C HPR MYOZ3 POPDC2 ETNPPL MLC1 CELSR3 TCERG1L CHAC1 KLHL31 AGAP2 ABCA3 TACR2 HCN2 CHIA CES1 CELF3 FCRL2 ADIPOQ RTN1 FCRLA NMRK2 SYN1 SFTPD LRRN3 CTRC BBOX1 RAPGEF4 ALDH4A1 SCGB1A1 ERP27 KCNE2 MYH2 SCARB1 IRF8 MYOZ1 NCS1 KRTAP2-3 FGB CSF2 TMEM182 HMOX1 TMEM213 CD8A C1QB PDE8B

Column: 10020_2026_1633_MOESM3_ESM.xlsx-Table_S6-Unnamed_2; 10020_2026_1633_MOESM3_ESM.xlsx-Table_S6-Unnamed_3
Genes (100): TMEM86A PSMB6 ZDHHC7 EZR TMEM230 SNU13 ZNF2 OAZ1 FYN PANK2 MON1A GCK COA6 NDUFS5 EIF3H NHP2 METTL26 AARS2 ZFP64 ICMT STARD3 PTCH1 DYNLT1 SIDT1 ATP5MJ ATAD2 ADAM19 TMEM187 ZNF174 TSPAN17 IGSF8 GTPBP2 ENG ZNF747 NCSTN SOD1 RPS27L RASGEF1A RPL6 NPM1 YWHAZ EIF3D RHBDD3 BRK1 ELOB H3-3B NDUFB4 SLC13A3 SPA17 PCBP1 CCDC157 UBB H3-3A DMPK PCGF6 ANP32A PDE5A ST13 PPP1CB BMF ALOX15B GNMT KATNIP NDUFV2 DNAJB1 ZNF706 KRT4 NSMCE1 SRP14 TWNK AP3S1 EHBP1L1 BANF1 FBXL4 ACP2 SNRPG MRPL51 CALM1 CNBP STRA6 RAN UBE2L3 MBLAC2 SLIRP SAT1 NHEJ1 CNPY3 EFEMP1 ZNG1A MTIF3 COX7C ITLN1 ACTG1 LSG1 UFC1 TAL1 RPL19 NDUFB1 FEV FOXN3

Column: 10020_2026_1633_MOESM3_ESM.xlsx-Table_S8-Unnamed_2
Genes (150): MRPL27 MYL12B PFDN5 HLA-E AKR7A3 CALM1 HIRA AOPEP MED13L RPL7A VTI1B CDC50A HOXD8 DNAJB6 PSMB2 CHST1 COL6A2 SOX4 KMT2E USP14 RPS6KA1 PDLIM4 ZNF775 CDK14 KHK STX11 OARD1 USB1 KIAA0930 ARPC3 AGMAT HKDC1 ACTR3B LZTS3 PLXNA3 PROCA1 RPL8 SIGMAR1 TEAD4 RAB20 TMCC2 MT-ATP6 SF3B6 AREL1 ANAPC13 ALDOA WASF2 SLC35E1 WSCD2 BOC S100A7 GBGT1 PPP1R3G PBRM1 CIMIP5 VWA5A PARP4 DLG4 RPS2 BRAT1 FANCG ADGRG1 UQCRQ S100A11 DUSP12 PTMA HOXB7 SLC52A1 GSTA1 GJB6 NKTR GUK1 CLIC1 CMTR1 ZC3H12A SEC22B CD24 GOLT1A HAAO SPAG8 TRMT6 BACH2 RWDD1 NDUFB7 PRKAB1 DAZAP2 CTXN3 FEM1B PCBP1 LIN37 TCEAL8 SH3BP4 ANPEP RAB44 PKN2 NBPF9 COX7A2 TRIP13 LRIF1 RPS17 DBI WBP1L IFNGR2 GCGR RPL41 KLF11 KPRP PLPBP FAM234A UBE2B PRKACA RPL31 LDAH BOLA2 SNX25 RPS14 CA2 SLC28A1 FNDC4 AGXT AK3 RPS27 RPL10A TMX1 AKR1E2 RPL23A LIME1 ITGBL1 COMTD1 SCNN1A CWC22 DLGAP4 MBD1 TMEM161A SHANK1 ZNF23 ANKEF1 DPH3 PPP1R1C NDUFA3 TFE3 ZZZ3 SPATA2L TMEM38A GINM1 RAP1GDS1 CFAP65 HSF1 EFNA3 AMZ2

Column: 10020_2026_1633_MOESM3_ESM.xlsx-Table_S8-Unnamed_3
Genes (149): SPATA2L ACTR3B UQCRQ GUK1 PCBP1 FANCG PLPBP S100A11 MYL12B CTXN3 CALM1 GJB6 PPP1R1C ARPC3 BOLA2 KIAA0930 CA2 USP14 AMZ2 DLG4 PTMA RWDD1 TRMT6 ANKEF1 BRAT1 ANPEP PSMB2 NBPF9 AK3 RPS27 GSTA1 CD24 COX7A2 CDC50A MED13L FNDC4 PRKACA SEC22B SCNN1A SNX25 LDAH LRIF1 LIME1 ZC3H12A BOC COL6A2 ANAPC13 AKR7A3 RPL23A HIRA WASF2 RPS6KA1 PLXNA3 HLA-E AOPEP HOXD8 ZZZ3 KHK GCGR ALDOA SPAG8 FEM1B PARP4 KPRP S100A7 PKN2 HSF1 SOX4 UBE2B RAP1GDS1 TFE3 SLC35E1 TCEAL8 KLF11 ADGRG1 NDUFB7 IFNGR2 ZNF23 BACH2 HAAO RAB20 HOXB7 RPS2 KMT2E CHST1 GOLT1A NDUFA3 RPL41 AGXT PFDN5 PPP1R3G TEAD4 FAM234A PBRM1 RPS17 CLIC1 STX11 RPL10A TMEM38A PDLIM4 HKDC1 COMTD1 CWC22 PROCA1 LZTS3 ITGBL1 PRKAB1 RPL7A GINM1 MRPL27 DNAJB6 DBI VWA5A EFNA3 USB1 ZNF775 SLC52A1 OARD1 MBD1 SHANK1 WBP1L CDK14 RPL31 DAZAP2 DUSP12 AKR1E2 GBGT1 CMTR1 NKTR SLC28A1 WSCD2 DPH3 TRIP13 SH3BP4 RAB44 SIGMAR1 TMX1 CIMIP5 LIN37 VTI1B AGMAT TMCC2 TMEM161A RPL8 SF3B6 RPS14 DLGAP4 CFAP65 AREL1

Column: 10020_2026_1633_MOESM3_ESM.xlsx-Table_S9-Supplementary_Table_S9_Expression_matrix_of_12_candidate_reference_genes_across_30_uEV_samples; 10020_2026_1633_MOESM3_ESM.xlsx-Table_S9-Unnamed_1; 10020_2026_1633_MOESM3_ESM.xlsx-Table_S10-Supplementary_Table_S10_Supporting_evidence_for_the_12_candidate_reference_genes_identified_in_the_longitudinal_uEV_cohort; 10020_2026_1633_MOESM3_ESM.xlsx-Table_S10-Unnamed_1
Genes (12): DNAJB1 CCT5 C11orf58 GNG5 DNAJB6 LITAF TMEM106C YME1L1 NDUFS7 MRPL37 EIF4A1 CNOT7
